Paper: PMC5424325
Gene lists read by software from the paper's tables and supplementary files (Rummagene). Names were converted to human gene symbols, whatever the organism studied; row order is not kept.

Column: 40780_2017_Article_83.nxml--Enzyme
Caption: kinetic analyses using P450 substrates and calculated IC50 values for specific representative P450 inhibitors (CYP1A**2**)  Kinetic parameters of P450-mediated drug metabolism and IC50 values of P450 inhibitors in Ad-P450 cellsCYP1A2CYP2C9CYP2C19CYP2D6CYP3A4
Genes (5): CYP1A2, CYP2C19, CYP2C9, CYP2D6, CYP3A4
